Source: Rummagene, which extracts columns of genes from supplementary tables. Genes are given as human symbols even where the study used another organism, and not in the table's order.

Genes (26): ABCA6 ARPC2 CBX7 CHST11 CPA3 CYFIP2 DRAM1 EFHD2 GUCY1A1 JCHAIN MAL MAN1C1 METRNL MS4A2 PLAUR PML PSMG3 RAB42 RGS13 RHEX SCARF1 SELENOP SEMA7A SLC18A2 SLC24A4 STARD9
Column: peerj-13-19121-s003.pdf-0-Unnamed_5

Genes (79): ADORA2A BTLA BTN2A1 BTN2A2 BTN3A1 BTNL3 BTNL9 CD160 CD209 CD226 CD27 CD274 CD276 CD28 CD40 CD40LG CD47 CD70 CD80 CD86 CD96 CEACAM1 CTLA4 HAVCR2 HLA-A HLA-B HLA-C HLA-DMA HLA-DMB HLA-DOA HLA-DOB HLA-DPA1 HLA-DPB1 HLA-DQA1 HLA-DQB1 HLA-DRA HLA-DRB1 HLA-DRB3 HLA-DRB4 HLA-DRB5 HLA-E HLA-F HLA-G ICOS ICOSLG IDO1 KIR2DL1 KIR2DL2 KIR2DL3 KIR2DL4 KIR2DL5A KIR2DL5B KIR2DS1 KIR2DS2 KIR2DS3 KIR2DS4 KIR2DS5 KIR3DL1 KIR3DL2 KIR3DL3 KIR3DS1 LAG3 LGALS9 PDCD1 PDCD1LG2 PVR SIRPA TDO2 TIGIT TNFRSF14 TNFRSF18 TNFRSF4 TNFRSF9 TNFSF14 TNFSF18 TNFSF4 TNFSF9 VSIR VTCN1
Column: peerj-13-19121-s007.docx-0-Table_S1_Summary_of_immune_checkpoint_genes_collections

Genes (792): AADAT ABAT ABCC2 ABCD1 ABHD6 ACADM ACAN ACAT1 ACOXL ACP5 ACSL1 ACSL3 ACSS3 ACVR2A ADA ADAM12 ADAMTS12 ADAMTS15 ADAMTS8 ADCY9 ADGRD1 ADGRV1 ADH1C ADM ADM2 ADRB1 ADRB2 AGER AHNAK2 AKAP12 AKR7A3 ALDH2 ALDOA ALG3 ALOX12B ALOX15 AMPD1 ANGPTL4 ANKRD18B ANKRD29 ANLN APOL1 ARG2 ARHGEF6 ARRB1 ASAH2B ASB2 ASCL2 ASPM ATAD2 ATAD3C ATG9B AXIN1 AZGP1 AZIN2 B3GALNT1 B3GALT2 B3GNT3 B4GALNT2 B4GALT1 BAK1 BARX1 BARX2 BCAN BCAR3 BCL2L10 BIRC3 BIRC5 BMAL2 BMP5 BMP7 BMS1 BPIFB1 BPIFB2 BRCA1 BRIP1 BTG2 BTK BTN2A2 C11orf16 C1QTNF6 C1QTNF7 C4BPA CA9 CACNA2D2 CADM1 CALML3 CAMP CASC3 CASP12 CASP14 CASP9 CAT CAV1 CAV2 CBFA2T3 CBX5 CCDC81 CCL17 CCL20 CCNA2 CCNB1 CCR2 CCT6A CD101 CD160 CD19 CD1B CD1D CD1E CD200R1 CD300A CD3D CD40 CD40LG CD52 CD53 CD69 CD79A CD80 CD83 CDADC1 CDC25C CDC7 CDCA8 CDCP1 CDH17 CDH23 CDK1 CDK2 CDK5R1 CDKN2A CDKN3 CDX2 CENPA CENPE CENPH CENPI CENPM CENPN CENPU CERS4 CFL1 CFTR CHAF1B CHRDL1 CHRNA6 CHST4 CIITA CIRBP CISD1 CLDN1 CLDN2 CLDN6 CLEC12B CLEC17A CLEC3B CLEC7A CLIC6 CLSPN CMTM7 COCH COL13A1 COL1A1 COL4A3 COL4A6 CP CPA3 CPS1 CRABP1 CREG2 CRHR2 CRTAM CSE1L CSNK2A1 CTAG1B CTCFL CTNNB1 CTNNBIP1 CTSF CTSL CTTNBP2NL CX3CR1 CXCL13 CXCL17 CYCS CYP17A1 CYP24A1 CYP27A1 CYP27C1 CYP2B6 CYP2D6 CYP2U1 CYP4B1 CYS1 DAAM2 DAPK2 DARS2 DCBLD2 DCC DCN DDB1 DDIT4 DDX24 DEAF1 DECR1 DENND1C DEPDC1B DERL3 DES DKK1 DKK4 DLC1 DLGAP5 DNAAF9 DNAJC27 DNAJC5B DNER DPEP2 DPT DUSP26 E2F7 ECT2 EFNB2 EGLN3 EHD3 EIF2AK3 EIF2S1 EIF3B EIF3H ELAPOR1 ELAVL4 ELF5 EMC6 ENC1 ENO3 ENTPD2 EPHX1 ERCC1 ERG ERO1A ERO1B ESCO2 ETV5 EXO1 EXOC5 F12 F2 F2RL1 FA2H FABP5 FADD FAF2 FAM117A FAM13C FANCL FAT1 FBN2 FBP1 FBP2 FCN1 FCRL6 FEN1 FGA FGF2 FGR FHL1 FHL2 FKBP3 FKBP4 FKBP5 FLG FLNC FLT3 FMO3 FMR1 FOSL1 FOXN4 FRMD3 FSCN1 FSTL3 FURIN FUT4 FXYD1 FYN FZD2 FZD4 FZD7 FZD9 G6PD GALNT12 GALNT13 GALNT3 GALNT4 GAPDH GATA2 GCLC GCSAML GDF10 GDF15 GFI1B GFRA3 GGTLC1 GIMAP6 GJB2 GJB3 GLI2 GLP1R GLS2 GNAI3 GNG7 GNPNAT1 GOLM1 GPC3 GPD1 GPD1L GPR31 GPR37 GPRIN1 GPX3 GREM1 GRIA1 GRIK2 GRIN2A GSTA1 GSTA3 GUCA2A H2AX H2AZ1 HAS3 HDAC2 HDAC5 HELLS HERC1 HFM1 HGF HHIPL2 HIF1A HJURP HLA-DMB HLA-DQA1 HLA-DQB2 HLF HMCN2 HMGA2 HMMR HMOX1 HNRNPA2B1 HNRNPC HOXB7 HOXC8 HOXD8 HPGDS HSD17B13 HSP90AA1 HSPD1 HTR1B HTR3A ID1 IFIT1B IGF2BP1 IGF2BP2 IGF2BP3 IGFBP1 IGFBP3 IL10 IL11 IL16 IL1A IL1R2 IL20RB IL33 IL3RA IL7R INHA INPP4B INPP5J INSL4 INTS1 IRX2 ITGA2 ITGA5 ITGA8 ITGAD ITGAL ITGB1 ITGB4 ITIH4 ITPKB IVD IVL KAT2B KAT8 KCNF1 KCNQ3 KDM6A KHDRBS2 KIAA0319 KIF14 KIF18A KIF20A KIF20B KIF23 KIR2DL4 KIRREL3 KL KLF10 KLF4 KLHDC8B KLHL4 KLK11 KLK8 KPNA4 KPNA5 KRT14 KRT18 KRT6A KRT76 KRT8 KRT81 KSR1 KYNU LAD1 LAIR1 LAMA2 LAMA3 LAMP3 LARGE2 LARP6 LDHA LDHD LDLRAD3 LEF1 LGR4 LIFR LINGO2 LMO3 LOXL2 LPGAT1 LPL LRFN4 LRPPRC LSM2 LSM4 LSM5 LSM7 LSM8 LTBR LTF LY6K LY75 MACO1 MAFF MAGEH1 MAL MAOB MAP3K8 MAPK4 MCAT MCM2 MCM4 MDK MELTF METTL3 MFNG MIF MKI67 MLKL MMP1 MMP14 MPP7 MRO MRPL44 MS4A1 MS4A7 MST1 MSX1 MTHFD2 MUC16 MUSTN1 MYBPH MYLIP MYOZ1 NAGK NANOS1 NBN NCR3 NDRG2 NEDD1 NEIL1 NEIL3 NELL2 NEMP2 NFATC1 NFE2 NFE2L3 NFIX NKD1 NKX2-1 NLRC4 NLRP1 NMI NMUR1 NOD1 NPAS2 NR0B2 NR2F2 NRAS NT5E NTSR1 NUP107 NUPR1 OAS3 OGN OLR1 OR2A7 OTUB1 P2RX1 P2RY13 P4HA1 P4HA2 PABPC1 PANX1 PARVB PCDH7 PCF11 PCNA PCP4 PCSK9 PDIA3 PDIK1L PDX1 PEBP1 PECAM1 PF4V1 PFKP PGC PGK1 PGM5 PHF1 PHF14 PHF19 PHGR1 PHKA1 PHKG2 PHLDB2 PHYHD1 PIR PITPNC1 PITX3 PIWIL4 PKIB PKM PKP2 PLCB2 PLCB3 PLCG1 PLCXD3 PLEK2 PLEKHB1 PLIN4 PLK1 PLOD2 PLSCR1 PMAIP1 PMEPA1 POLD2 POLQ POP1 PPARD PPIA PPP1R13L PPP1R3G PPP2R2B PRC1 PRDM16 PRKAR2B PRKCG PRKDC PRMT8 PRPH PRSS3 PSEN1 PTGDS PTGES PTGES3 PTGFRN PTGIS PTPRH PTTG1 PTX3 RAC3 RACGAP1 RAD23B RAD51AP1 RAD54L RAET1L RASGEF1B RASGRP2 RBP2 RCBTB2 RCC2 RELA REV1 REV3L RFC3 RFC4 RGS20 RHOV RNASEH2A RNPC3 RPE RPS6KL1 RPS8 RRAGB RRM2 RSPH9 RTL1 RUBCNL RXFP1 S100A16 S100P SACK1A SACK1F SASH3 SCAMP5 SCG2 SCGB3A1 SCNN1B SCPEP1 SEC61G SELENBP1 SELENOP SEMA3C SEMA4B SEMA7A SERPINB5 SERPIND1 SETDB2 SFN SFTPB SFTPC SFTPD SGF29 SGSH SH3BP5 SHC3 SIRT2 SIT1 SIX1 SLC11A2 SLC14A2 SLC15A1 SLC18A2 SLC1A4 SLC24A4 SLC25A42 SLC2A1 SLC34A2 SLC6A17 SLC6A4 SLC7A11 SLC7A7 SLC9B2 SLCO1B3 SLIT3 SLK SMAD9 SMNDC1 SMOC1 SMUG1 SNAI3 SNRPB SNRPD2 SNRPE SNRPF SNRPG SNRPN SNTG2 SNX30 SOD1 SPATA6 SPDL1 SPIB SPOCK1 SPOCK2 SPRY2 SRGAP1 SRPX SS18L1 SSR4 SSTR5 ST6GALNAC3 STAP1 STC1 STIL STK32A STRIP2 STX1A SYT13 TAP2 TBL1Y TCF19 TCN1 TDRD10 TENM3 TERT TESC TFAP2A TGFBI TIMP1 TINAG TK1 TLE1 TLR2 TLR4 TLR7 TLR8 TMEM130 TMEM163 TMEM171 TMEM38B TMEM44 TMPO TMPRSS11F TMPRSS2 TMT1A TNFRSF11A TNFSF11 TNNT1 TNS4 TPBG TPI1 TPSB2 TPTE TRAF2 TRAF3IP3 TRIB3 TRIM29 TRIM40 TRIM45 TRIM58 TRPC3 TSLP TSPAN7 TUBB6 TUBE1 TWIST2 TXNRD1 TYMS UBE2C UBE2E2 UBE2S UCK2 UHRF1 UNC13B USP29 USP4 USP44 USP47 VCAN VEGFC VEGFD VGLL3 VIPR1 VIRMA VOPP1 VPREB3 VWA1 WASF1 WDR3 WFDC2 WNT3A XIRP1 XRCC5 XRCC6 YTHDC2 YTHDF1 YTHDF2 YWHAE ZC3H12C ZC3H12D ZCRB1 ZCWPW2 ZNF146 ZNF322 ZNF367 ZNF493 ZNF536 ZNF677 ZNF708 ZSCAN5B
Column: peerj-13-19121-s008.docx-0-Table_S2_Data_on_a_total_of_154_previous_gene_signatures_6

Paper: PMC12066106
